Gene lists read by software from the paper's tables and supplementary files (Rummagene). Names were converted to human gene symbols, whatever the organism studied; row order is not kept.

Genes (6): ITGB1 CD44 BMI1 KIT PROM1 ABCG2
Column: 12890_2023_2401_MOESM1_ESM.docx-0-Cancerstemcell
Caption: package (version 4.0.4). Cell quality control was carried out based on the following criteria: (**1**)  Supplementary Material 1

Genes (5): KRT19 KRT14 KRT18 TP63 KRT5
Column: 12890_2023_2401_MOESM1_ESM.docx-0-Basal
Caption: package (version 4.0.4). Cell quality control was carried out based on the following criteria: (**1**)  Supplementary Material 1

Genes (6): KRIT1 B4GALT1 CP KRT8 AR SLC45A3
Column: 12890_2023_2401_MOESM1_ESM.docx-0-Luminalcell
Caption: package (version 4.0.4). Cell quality control was carried out based on the following criteria: (**1**)  Supplementary Material 1

Genes (5): DCN FBLN1 ACTA2 MYL9 TNFAIP6
Column: 12890_2023_2401_MOESM1_ESM.docx-0-Fibroblasts
Caption: package (version 4.0.4). Cell quality control was carried out based on the following criteria: (**1**)  Supplementary Material 1

Genes (5): CSF1R CD163 CD14 LYZ FCGR3A
Column: 12890_2023_2401_MOESM1_ESM.docx-0-Monocyte
Caption: package (version 4.0.4). Cell quality control was carried out based on the following criteria: (**1**)  Supplementary Material 1

Paper: PMC10103477
